Paper: PMC9918458
Source: Rummagene, which extracts columns of genes from supplementary tables. Genes are given as human symbols even where the study used another organism, and not in the table's order.

Column: 41419_2023_5603_MOESM11_ESM.xlsx-S9-Supplementary_Table_S9_Nanostring_analysis_on_Trend_UP_S2_and_S3_genes
Caption: was obtained for 18 patients excluding samples with poor RNA quality (Supplementary Table S2, **S9**)  Supplementary Table S9
Genes (37): ADAM12 ANLN ASPM BCAT1 BUB1B CCL20 CDKN3 CENPK CEP55 COL11A1 COL1A2 COL5A1 CTHRC1 CXCL5 DLGAP5 E2F7 INHBA MELK MMP1 MMP12 NUSAP1 PBK PLAUR PMAIP1 RRM2 SERPINE1 SPP1 SRPX2 TDO2 TGFBI TMEM158 TNFAIP6 TOP2A TRIP13 UBE2C UHRF1 VCAN

Column: 41419_2023_5603_MOESM8_ESM.xlsx-S6-Supplementary_Table_S6_Trend_Up_and_Down_signatures
Caption: equally high deregulated in both comparisons were defined as Signature 3 (S3) (Supplementary Table **S6**)  Supplementary Table S6
Genes (23): ADM ALDH1A3 BID CDKN2B COL10A1 CTSC EDIL3 EVA1A FN1 FXYD5 ICAM1 MRC2 NOX4 NTM PLAU RAB27B RUNX1 RUNX2 SPOCK1 TNC TREM1 TYMS ULBP2

Column: 41419_2023_5603_MOESM8_ESM.xlsx-S6-Unnamed_1
Caption: equally high deregulated in both comparisons were defined as Signature 3 (S3) (Supplementary Table **S6**)  Supplementary Table S6
Genes (16): ANLN ASPM CDKN3 CEP55 CXCL5 DLGAP5 E2F7 MELK MMP1 MMP12 PBK SERPINE1 SRPX2 TMEM158 TRIP13 UBE2C

Column: 41419_2023_5603_MOESM8_ESM.xlsx-S6-Unnamed_2
Caption: equally high deregulated in both comparisons were defined as Signature 3 (S3) (Supplementary Table **S6**)  Supplementary Table S6
Genes (29): ADAM12 BCAT1 BUB1B CCL20 CENPK COL11A1 COL1A1 COL1A2 COL5A1 CTHRC1 CXCL8 INHBA LOXL2 MS4A4A NUSAP1 PCLAF PLAUR PMAIP1 POSTN RRM2 SCD SPP1 TDO2 TGFBI THBS1 TNFAIP6 TOP2A UHRF1 VCAN

Column: 41419_2023_5603_MOESM8_ESM.xlsx-S6-Unnamed_4
Caption: equally high deregulated in both comparisons were defined as Signature 3 (S3) (Supplementary Table **S6**)  Supplementary Table S6
Genes (21): ABAT ATP8A1 BEX2 CD24 CDH1 CLIC3 ENTREP1 EPB41L4B FOXE1 GPX3 HHEX NEBL NTRK2 PAX8 PDE8B PLEKHH1 SLC6A13 SNRPN TG TSHR ZBED2

Column: 41419_2023_5603_MOESM8_ESM.xlsx-S6-Unnamed_5
Caption: equally high deregulated in both comparisons were defined as Signature 3 (S3) (Supplementary Table **S6**)  Supplementary Table S6
Genes (28): BEX1 CLCNKB COL23A1 COL9A3 CRABP1 CSGALNACT1 DPP6 FAM167A GPM6A HGD IGFBPL1 KCNIP4 LRP1B MPPED2 PKHD1L1 PPARGC1A PWWP3B RYR2 SLC4A4 SPX STXBP5L TCEAL2 TDRD9 TFCP2L1 TFF3 TMEM139 TNFRSF11B WSCD2

Column: 41419_2023_5603_MOESM8_ESM.xlsx-S6-Unnamed_6
Caption: equally high deregulated in both comparisons were defined as Signature 3 (S3) (Supplementary Table **S6**)  Supplementary Table S6
Genes (29): AIF1L ALDH1A1 AQP4 C16orf89 CLDN8 DIO1 DIO2 EDN3 FCGBP FGFR2 FOLR1 FREM2 HLF HSD17B6 IYD KCNAB1 LRRC2 MATN2 PCP4 PRDM16 PRTG SCUBE3 SLC26A4 SMAD9 SORBS2 SORD TPO TRMT9B TXNL1

Column: 41419_2023_5603_MOESM9_ESM.xlsx-S7-Supplementary_Table_S7_Clusters_of_relationship_within_the_ATC_specific_gene_module
Caption: enriched GO terms related to extracellular matrix and cell movement (see also Supplementary Table **S7**)  Supplementary Table S7
Genes (45): ADAM12 ANLN ASPM BCAT1 BUB1B CCL20 CDKN3 CENPK CEP55 COL11A1 COL1A1 COL1A2 COL5A1 CTHRC1 CXCL5 CXCL8 DLGAP5 E2F7 INHBA LOXL2 MELK MMP1 MMP12 MS4A4A NUSAP1 PBK PCLAF PLAUR PMAIP1 POSTN RRM2 SCD SERPINE1 SPP1 SRPX2 TDO2 TGFBI THBS1 TMEM158 TNFAIP6 TOP2A TRIP13 UBE2C UHRF1 VCAN

Column: 41419_2023_5603_MOESM5_ESM.xlsx-S3-Supplementary_Table_S3_Expression_primers_for_qRT-PCR
Caption: the ΔΔCt method by normalizing to the reference gene expression (Actin). See Supplementary Table **S3**  Supplementary Table S3
Genes (21): BRCA1 CDC6 CDKN1A CHAF1A CNOT6 E2F1 E2F7 E2F8 EXO1 EZH2 FEN1 INTS7 MCM10 MDC1 MLH1 MORF4L1 POLD1 SMC1A TICRR TIMELESS TYMS

Column: 41419_2023_5603_MOESM12_ESM.xlsx-S10-Supplementary_Table_S10_210_DEGs_defining_the_core_of_the_E2F7_transcriptional_program
Caption: analysis, defines the core of E2F7 transcriptional program in ATC (Fig. 4H, Supplementary Table **S10**)  Supplementary Table S10
Genes (48): ADAM15 ANKRD13A ATF7IP ATL3 CAND1 CBX5 CLCF1 DCLRE1A DDB2 DRAP1 E2F2 E2F7 E2F8 EXO1 FEN1 GABPB2 HIF1AN IFI16 INTS7 IRF7 MCM10 NID1 ORC1 PAN2 PARP1 PDE3A PDE4DIP PGAP2 PMVK POLD3 PRDM10 PSMA1 QSER1 RIC8B RPS6KA1 SINHCAF TCP11L2 TIMELESS TMEM200B TPM3 TRIM44 TUBA1B UBL3 UCK2 UNG WEE1 YME1L1 ZNF384

Column: 41419_2023_5603_MOESM12_ESM.xlsx-S10-Unnamed_1
Caption: analysis, defines the core of E2F7 transcriptional program in ATC (Fig. 4H, Supplementary Table **S10**)  Supplementary Table S10
Genes (44): ACD ARHGEF40 ATP5MC1 BRCA1 CDC6 CDCA4 CHAF1A CNOT1 COPS3 DYNC1LI2 FBF1 FHOD1 GINS3 IPO5 IRS2 ITGA3 KPNB1 LIN52 LRFN5 LRRC28 MAZ METTL2A MNT MORF4L1 NFATC2IP NFE2L1 NMRAL1 PHLPP2 PYGO1 RAVER1 RB1 SEMA6B SF3B3 SLC12A4 SPC24 SPECC1 TICRR TYK2 TYMS UNC45A WDR76 YBX2 ZNF219 ZSCAN30

Column: 41419_2023_5603_MOESM12_ESM.xlsx-S10-Unnamed_2
Caption: analysis, defines the core of E2F7 transcriptional program in ATC (Fig. 4H, Supplementary Table **S10**)  Supplementary Table S10
Genes (47): ADNP ARL6IP6 CARD8 CDC25A CDC45 CDCA7 CHAF1B CIC CRIM1 DSN1 E2F1 FHL2 FTL HAUS5 HMCES IER2 INAFM1 JUNB KLF11 L3MBTL2 MCM6 MLH1 MYBL2 NRP2 PASK PHF20 PLSCR1 POLD1 POLQ PTMA RAB1A RALGAPA2 RBL1 RBM39 RRM2 SEC23B SH3BP4 SLC20A1 SLCO4A1 SMPD4 SNRPB STK35 TADA3 TOPBP1 TRMT2A TTLL4 VGLL3

Column: 41419_2023_5603_MOESM12_ESM.xlsx-S10-Unnamed_3
Caption: analysis, defines the core of E2F7 transcriptional program in ATC (Fig. 4H, Supplementary Table **S10**)  Supplementary Table S10
Genes (46): AGFG2 ARL15 BICRAL CAMK2N2 CASP8AP2 CDKN1A CNOT6 DAXX DHFR DPYSL2 EGR1 EPB41L2 EZH2 FANCE FBXO4 GLO1 GMPS GUSB HGSNAT HMGCS1 HNRNPA0 ITPR3 LMLN LUC7L2 MCM4 MDC1 MMP16 NADK2 ORC3 PAICS PEX2 PIM1 RPL10A SENP5 SLBP SLF1 SMIM13 SREK1IP1 TBC1D1 TCEA1 TPK1 TUBB UBE2B WDR36 ZFAND3 ZNF595

Column: 41419_2023_5603_MOESM12_ESM.xlsx-S10-Unnamed_4
Caption: analysis, defines the core of E2F7 transcriptional program in ATC (Fig. 4H, Supplementary Table **S10**)  Supplementary Table S10
Genes (18): AP1S2 ATAD2 CHRAC1 CNTRL ELF4 FANCG LRRC8A OXR1 PHF19 PRPS1 RCL1 RPL12 SMC1A TMEM187 TMEM250 TRIQK ZMAT1 ZNF367
